Source: Rummagene, which extracts columns of genes from supplementary tables. Genes are given as human symbols even where the study used another organism, and not in the table's order.

Genes (6): MYC CCND1 ACTB EEF1G JUN RPS6
Column: oncotarget-09-26171.nxml--Gene_name
Caption: PCR forward primers for specific genes (Table **2**)  Gene specific forward primers used for LM-PAT experimentsMYCACTBRPS6EEF1GJUNCCND1

Paper: PMC5995228
